Paper: PMC10849648
Gene lists read by software from the paper's tables and supplementary files (Rummagene). Names were converted to human gene symbols, whatever the organism studied; row order is not kept.

Column: media-3.xlsx-HetWT-Unnamed_0
Genes (220): ACTC1, GALNT11, ZNF552, ZNF667, STT3B, RPL28, XKR4, EYA2, HSD17B7, PTPRZ1, CXCL12, FRRS1, HEY1, MYO3A, DCDC2, SLC35F3, ST3GAL6, PXMP4, TTLL7, PCMTD1, CDH1, DISP1, CTTNBP2, SHROOM3, MXRA5, CDIN1, ECHDC3, TENM4, TMEM67, RPS28, FOCAD, GABRB3, VPS37B, BMPER, AHNAK, CSNK2B, RASSF8, TAGLN, RPL35, CD55, COL6A1, COL6A6, H1-3, SDK1, DOK6, BOC, APLP2, RPL14, PRKD1, HES1, COL19A1, PKIB, ABCG2, KCNN2, ARHGAP42, RPS12, GPC5, CHST15, SSBP2, IKZF2, DKK2, C1orf21, CNTNAP2, OPHN1, FTL, LYPD6, RPS25, MT-ND3, RPS27, COX7C, FRAS1, TMLHE, INPP4B, CALCB, KCNK1, TPST1, PRSS12, NCKAP5, RPL37A, SNTG1, UNC5B, CEBPD, FYN, ZNF717, FHIT, RPL36, LGR4, PRKCH, GLI3, RNF43, ARB2A, GREM2, BTRC, RPS24, RPL41, MAGEH1, DIAPH3, RTN4, PLPP3, GNAS, RASSF9, BNIP3, PRKN, RPS15, SCN8A, RPL35A, TMSB10, CTSV, MT-ATP8, ZNF680, SUMF1, CDH11, GPLD1, ZNF681, RPL32, PLCG2, NTS, RPL23, COL4A2, THBS1, CREB5, TMEM178B, RPLP2, UBA52, ZC4H2, HAPLN1, FRY, PRRC2C, ZNF138, SEMA3E, PCDH11Y, RCOR3, ANK3, AGL, MT-ND6, ANKRD1, RPS17, RPL37, ENTREP1, DSP, EPB41L5, ENG, NUDT4, LSAMP, LRFN5, ZNF506, MAPK10, RPLP1, TOP2B, LAMB2, CLCN5, SLC16A9, SPINK5, RAPGEF5, RALYL, COL4A1, RESF1, LRRN1, RPL38, TRPM7, KDM7A, LHFPL2, PSMD11, RIMS2, ADAM22, L3MBTL4, ISL1, MANEA, SOX5, BMP2K, SLC7A2, CAPS2, NINL, RPS26, RPL27, CNIH3, PHF21A, PRTG, RASGRP1, CCN1, EGR1, PKNOX2, PTPN13, TSPAN5, MT-ND4L, FOS, SBSPON, RPL39, SATB2, CCDC91, SLC1A3, RPL27A, SHTN1, CBLB, SLC8A1, WWC1, CNN2, RPL34, MT-ND5, ASPM, ITM2B, FAM20A, DMD, HACE1, CYSLTR2, DZIP1, ZMAT4, IGDCC3, KLF6, TRIM24, TXNRD2, BICD1, MRS2, SLC2A1, RPS21, RPL36A, CTPS2, FZD6, ATP2B4, CCN2

Column: media-3.xlsx-KOWT-Unnamed_0
Genes (367): IKZF2, EPB41L5, RPS21, JADE3, ZC3H12B, MYO3A, DGKD, MAFB, OPHN1, ENG, SEMA3A, BZW2, PRTG, LRP2, TOM1L1, ETV1, GOLM1, IL17RE, SATB2, PRSS12, PCDH10, SND1, CDH11, RTN4, ZMAT4, FBXL20, LRRN1, SLC4A8, SLC35F3, SPRED1, MYO10, RASGRP1, REXO2, WIPF1, DACT1, ANXA4, SLC2A1, DNAH14, ZC4H2, MT-ND4L, TOP2A, NINL, COL14A1, CDON, FREM1, LGR4, TRPM7, CTSV, SERINC5, SPIN4, COL4A2, ISL1, UBAP2, ANGPT1, STT3B, BTBD9, SSBP2, S100A11, CLCN5, KDM7A, SGPP1, RPL36A, NEDD9, MMD, SYDE2, HEY1, TENM3, WWC1, PRKACB, RAPGEF5, BCAS3, MXRA5, ANLN, BRWD1, ASPM, DLGAP4, HSPB8, GPRIN3, PCMTD1, CORO2A, CYSLTR2, MGAT4C, ASAP1, BICD1, PHF21A, RAB30, TBCA, PDE4D, LYPD6, SGK1, FIGNL2, SLC16A10, FSBP, UGCG, ARID5B, NEK9, PPP2R3A, ARFGEF2, FZD6, TCF4, SMCHD1, ADAMTS12, ALK, TRPS1, SLC16A1, RCOR3, LMBRD1, GLB1, MAPK10, KRT19, PLD3, DIAPH3, LDHA, CASD1, IGFBP7, RAP1GAP2, C1orf21, SPRY4, RASGRF2, BCL11B, HOXB6, MT-ATP8, AGL, SBSPON, MGST1, KCNK1, GPLD1, CXCL12, PHF21B, C2CD2, CLEC2D, PRAG1, SGMS1, CCDC6, ACSM3, MERTK, INPP4B, MANEA, ANKS1A, SEL1L3, ADAMTS6, SFRP1, CHD7, BCAR3, RASSF3, L3MBTL4, SLC16A9, COL4A5, CALM2, LRRC1, MYO5B, TNFSF15, ADAMTS1, GRHL1, ITGB8, FN1, PTPRZ1, SEMA3E, PDE4B, PARD3B, MGA, KCNH7, UBLCP1, FYN, SPINK5, KIT, RNF168, UBASH3B, PKIB, RUNX1T1, SCN8A, DCDC2, SLC7A2, ALKBH3, KCNN2, GREB1L, SHANK2, ECHDC3, GABRB3, MBD5, LRRTM4, CD55, VAMP7, ZNF587, ZNF592, IGF1, CALD1, DIO3, CTTNBP2, FAT3, ZNF506, STEAP4, CNIH3, CCNG2, RARRES2, KDM4B, GRID2, TMEM200A, FBLN1, WNT5B, MXI1, SLC25A13, SORCS2, SDK1, UNC13C, GLI3, BCL2, ADAMTS18, ACVR2A, CADPS, ZFPM2, SMC4, TRIM24, FBXW7, CHN1, FRRS1, FRAS1, UNC5B, MT-ND3, SIPA1L1, ARHGAP28, TRIM38, SOX7, PM20D2, COL6A6, EDIL3, HSD17B7, RPL34, SH3PXD2A, NLK, RCAN2, RASSF8, COL19A1, SLC7A5, TRIM4, BMP2K, GREM2, ZNF804A, TSPAN5, ANO4, NUDT4, SAMD3, GALNT11, TTLL7, NCKAP5, ATP12A, SPARCL1, PCDH11Y, CDIN1, STXBP5, HEG1, ERRFI1, LHFPL2, MRS2, LSAMP, EDNRB, ANKRD6, IQGAP2, HS6ST3, VSNL1, RDX, SLC15A1, AMN1, SVEP1, FOXO3, AHNAK, ATP2B4, METTL24, NCOA7, EPB41L3, ITM2B, SOX5, PTPRD, HTR1E, ACACA, STON2, GFRA1, TACC1, XKR4, SHISA9, LYPD6B, SHTN1, PDCD4, TNFAIP8, KIF26B, CIT, RBPJ, KIF5B, ZBTB25, H1-3, EVA1A, MEIS2, TMSB10, MET, SPPL2A, PARP8, PTN, SLC8A1, ROR1, GPC5, EFHD1, ANK3, DPP10, DTNA, ZNF33A, EPC1, BOC, GPT2, ASCC3, CEBPZOS, SMAD3, RGS3, FOXO1, RGS5, FANCA, PRSS23, ST6GALNAC5, PKP4, FAM193A, CLINT1, RYR1, TENM4, CEBPD, SETBP1, PDE10A, PLPP3, MYOCD, PALLD, PLPP1, RNF43, RYR3, DBI, RCBTB2, SHROOM3, PDZRN3, TLE1, RALYL, PPFIBP1, FHOD3, NABP1, LPAR1, LNX1, ADAM22, FAAH2, GCLM, RIMS2, TMEM178B, PIAS1, DOCK4, PPARG, CDH1, FOCAD, RESF1, ADGRG1, TPST1, LAMB1, CRIM1, PTPN13, ACKR3, LRP1B, PRKN, RASSF9, DENND4C, WFDC2, DSP, PSTPIP2, SH3BP5

Column: media-3.xlsx-HetWT_and_KOWT_Gene_Overlap-Unnamed_1; media-4.xlsx-CDX2_and_TBXT_Overlap-Unnamed_19
Genes (21): SLC7A2, ASPM, WWC1, PLPP3, RPS21, TRIM24, RPL36A, MRS2, L3MBTL4, MT-ND4L, DIAPH3, MT-ND3, PKIB, SPINK5, GREM2, INPP4B, GABRB3, CEBPD, MT-ATP8, TMSB10, RPL34

Column: media-3.xlsx-HetWT_and_KOWT_Gene_Overlap-Unnamed_3; media-4.xlsx-CDX2_and_TBXT_Overlap-Unnamed_21
Genes (100): NUDT4, CDH11, FRAS1, PCDH11Y, LRRN1, IKZF2, RASSF8, LHFPL2, MYO3A, TRPM7, BICD1, TENM4, PRSS12, HEY1, C1orf21, CTTNBP2, FRRS1, COL4A2, PHF21A, RASSF9, GALNT11, KCNK1, CXCL12, AGL, RTN4, UNC5B, CNIH3, CLCN5, NINL, LGR4, BOC, SHTN1, AHNAK, ANK3, ZMAT4, SBSPON, CDIN1, MAPK10, SSBP2, PCMTD1, ADAM22, RESF1, GPC5, TTLL7, SLC16A9, FYN, DCDC2, MXRA5, LYPD6, COL19A1, SLC8A1, GLI3, RALYL, PRTG, KCNN2, XKR4, KDM7A, ENG, ATP2B4, RAPGEF5, SEMA3E, CDH1, SATB2, CTSV, STT3B, SOX5, ISL1, RIMS2, ZC4H2, PRKN, PTPRZ1, BMP2K, CD55, TSPAN5, SLC2A1, TMEM178B, CYSLTR2, RCOR3, TPST1, RASGRP1, H1-3, ITM2B, FOCAD, COL6A6, ECHDC3, NCKAP5, PTPN13, FZD6, MANEA, HSD17B7, SDK1, SHROOM3, DSP, GPLD1, EPB41L5, LSAMP, SCN8A, OPHN1, RNF43, SLC35F3

Column: media-4.xlsx-CDX2_and_TBXT_Overlap-Unnamed_4
Genes (8): KCNN2, CTSV, MEIS2, NCKAP5, GREB1L, ADAMTS18, SERINC5, LRP1B

Column: media-4.xlsx-CDX2_and_TBXT_Overlap-Unnamed_11
Genes (15): PRKCH, RPL39, RPL36, RPL35A, RPLP1, RPS21, RPS27, RPL37A, RPL36A, RPL38, RPS28, RPL37, RPL28, MT-ND3, TMSB10

Column: media-4.xlsx-CDX2_and_TBXT_Overlap-Unnamed_13
Genes (8): MT-ND3, TMSB10, CDON, FBLN1, RPS21, IGFBP7, RPL36A, S100A11

Column: media-4.xlsx-CDX2_and_TBXT_Overlap-Unnamed_16
Genes (6): DCDC2, CD55, BMPER, DMD, LSAMP, ANK3

Column: media-4.xlsx-CDX2_and_TBXT_Overlap-Unnamed_18
Genes (6): ANGPT1, DTNA, CD55, LSAMP, DCDC2, ANK3
